Paper: PMC3656948
Gene lists read by software from the paper's tables and supplementary files (Rummagene). Names were converted to human gene symbols, whatever the organism studied; row order is not kept.

Column: pone.0063665.pdf-1-Nearest
Genes (14): TECRL, CDC5L, KIT, RAB44, OCIAD1, LRRC3B, PPID, RXFP1, SHROOM3, DCN, RPS18, SPDEF, TLL1, CPQ

Column: pone.0063665.s004.doc-0-Nearest_Gene_6
Caption: & **Table S1**  Genome-wide significant SNPs associated with hematological traits by LONG-GWAS. (DOC)  Click here for additional data file
Genes (11): SLC17A4, TUBGCP3, TECRL, TINAG, TLL1, CA10, BRINP3, OCIAD1, GALNTL5, RXFP1, PPEF2
